Gene lists read by software from the paper's tables and supplementary files (Rummagene). Names were converted to human gene symbols, whatever the organism studied; row order is not kept.

Genes (27): E2F5 CCNA1 CCND2 E2F1 AURKB CDK1 VEGFA CDKN1A FOS CCND3 UHRF1 DDIT4 CDK4 RB1 FOXM1 CCNE1 CDK6 APAF1 E2F6 GAPDH CCNA2 CCNB2 CCND1 E2F3 E2F7 CCNB1 E2F4
Column: 41416_2020_Article_891.nxml--Gene

Genes (1074): LRRC20 ANKRD61 WNT5B FOXC1 LOXHD1 TLCD2 ASIC3 SSPN SMC2 FOS INPP4B GNG7 SIPA1 CATSPER3 WDR76 DNAJB13 ZMYND10 CENPW WNT3 DLX4 DMBX1 NOXRED1 KLHL35 SDHAF4 SYTL4 CXCR6 SLC29A2 POMC TTC14 NRP2 DACH2 SLC2A10 NEURL2 GLB1L SRPX2 SYNPO NRXN1 BCAT1 DDX11 OOEP SPDYE16 FBXW8 CACNG4 TRIM47 NDC80 DYNLT2B IQGAP3 DDX60 SCNN1A DMTN CX3CL1 SLC24A3 PRUNE2 SHH PRC1 NINJ2 BTBD8 OLFM1 SBSPON BANK1 FGF17 MAP3K21 NCKAP5L CNTFR HPS1 SMAD9 PBK MYB MAPK12 H4C15 PDK3 MOCOS BORCS6 EGR2 DPYSL5 C1orf21 TXNDC2 POU2F3 RILP DHRS4 APLN WIPI1 TNS2 PTPRZ1 RHOD TBC1D30 ASPM BCO2 ZNF98 TMEM45A STARD9 CHCHD10 CCN1 TTLL11 NICN1 ALDH1L1 LMNTD2 MYRFL INAFM1 H1-0 NUPR1 PLD1 SLC67A1 SACK1G FBXO6 GAL3ST4 DDIAS DSC3 PAQR6 PCK2 DND1 MAP3K10 ARTN OXTR TEKT2 TP53TG3F CNN1 LSS SHMT2 COLQ TSPAN7 BORCS8-MEF2B MICOS10-NBL1 SYCP2L CDK18 POC1B-GALNT4 KCTD11 ASPRV1 SLC7A11 SMIM11 KNSTRN PDZD7 CAB39L MYLK2 RIN1 ACTA2 UHRF2 PODNL1 NUTM2B ABTB3 OBSCN KIF17 MDGA1 NPM2 ZDHHC12 THTPA VEGFB COL8A2 MORN4 CENPE CACNG6 ACOT11 KCTD17 JUNB NEK2 HHIPL1 PCDH11X TP53INP2 KIF15 HMGB2 SYNDIG1L TBKBP1 DLGAP5 POLE2 WEE1 SEC31B EXO1 TNFRSF25 GARNL3 ST8SIA5 H3C8 AK8 CDCA8 REG1A LEMD1 SLC10A5 OCEL1 CTAGE15 TOP2A B9D1 CLEC2L PRAF2 SHF GADD45B FSTL3 CTU1 ESCO2 TICRR SAPCD1 SLC33A2 KCNA2 SLC1A4 CCNB3 PABPC1L2A IQSEC3 SSC5D CSF1 DGKH IDNK PNLDC1 ANXA4 MCUB DMGDH DHRS1 CCDC40 KCP MAPK15 HDAC9 SLC25A21 IRF4 HTR1A NOXA1 GGTA1 PNCK CCDC159 KIFC1 OVGP1 BUB1 CFAP77 CORO7-PAM16 RNF207 RPL36A-HNRNPH2 DLK1 PLSCR3 EFCAB6 EXOC3L1 DLL3 SLC25A42 ILDR1 WNT10B COMTD1 HIF3A PPFIA4 ASS1 ABCA1 SPATA25 MKI67 SPP1 DMRT2 TMEM132C GTF2IRD2 TCEAL1 ADRA2B SLC16A14 RTL9 CACNG7 ANKRD36B SHC2 ACAT2 LRSAM1 LDLRAD2 CFAP20DC RRAS ZNF284 KDELR3 CDK5R2 EPHB2 OBSL1 CCDC78 NEIL3 RSPH3 TAT KLHL13 ADGRG2 AJAP1 NAALADL2 TXNRD3 ZNF611 IGFBP3 PLEKHN1 ESPL1 CORO1B GLYATL2 IRX3 FOXD1 ESAM CCNF ZNF546 RUMY4 ICA1 HSCB ABHD8 OLAH S1PR2 DCAKD TMEM38A CHST1 SGSM3 LVRN ZPBP RSPH10B2 NR5A1 SLC52A3 NLRX1 DCAF5 KDM6B KIFC2 DONSON ADAMTS15 VSIG1 CCP110 RBFOX3 IQCK IHH SLC25A20 AMN CENPI ZNF367 MPND CD8B HAS3 ZDHHC1 SPON2 EIF4EBP1 TMEM240 CEBPB NRP1 ITPRIPL1 DGKQ MROH5 CFAP300 TVP23C DSCC1 BTLA YIPF2 DLX6 MFSD2A POLD4 SMTN ABCG4 C5orf46 ZNF165 CTSF MELK SAP25 TSTD3P HMCN2 RUMY2 HES6 CLDN15 MYO1F VMAC NR4A1 NCAPH EPSTI1 LAYN SGK2 TPGS1 STAG3 PTGR2 PABIR3 CCNA2 PRX RABAC1 PCDH20 IRX5 HOXA3 RASGEF1C SPATA31H1 CSMD2 PLCH1 WDR31 LRAT BPHL SMC4 CACNA1F FST HSD11B1L SPDYE1 P4HTM POU2F2 GDF1 UAP1L1 MVK THNSL2 NPIPA3 NUF2 TMC6 KIF2C SERPINB4 ALS2CL DNAAF3 SARM1 PTGES3L PEX6 IER2 PABPC1L2B DNASE1L1 SKA1 FAM47E-STBD1 CDK1 DEPDC1 SIX2 PYROXD2 RASA4 CCDC136 CACNG8 ERVW-1 HCAR1 CCNB2 ODAD4 HSPA1A RUBCNL SPEF1 ZNF670 EML2 UNC93B1 H2BC11 IL36RN GYS2 STXBP5L IMMP2L CNTN2 MTFP1 HTRA3 NPDC1 PCSK4 ACAD10 CENPA DRC5 CNIH2 SPOCK2 NDUFC2-KCTD14 KIF11 PPP1R13L RAB32 SOST SKA3 AMACR LUM LRRC75B LRP2 SPTBN5 MYO15B RGCC FKBP10 ENKD1 LHPP SIGMAR1 CCDC28B CYP2D7 PNMA2 PTP4A3 PRR5-ARHGAP8 ABCC9 SPINK1 GLDN SPIN2B ADCY5 BOC OPRD1 GRM3 NHERF2 FOSB STAC3 SEC14L5 BRCA1 DPP7 MISP QPCTL C4A LNP1 BLVRB KCNMA1 UBE2L6 GGACT NAGLU ECI1 KNL1 ZP4 ANTKMT APLNR CES4A PSD4 CAPS PPP1R14C ZFP2 SMN2 HMGCS1 RENBP PPP1R35 EBF4 ADORA2A CTBS CNNM1 RHBDD2 CAV2 PCDHGA7 NPNT TNNT3 LIPH CDCA3 SSH3 SYNGAP1 PLXDC1 ZSWIM9 CEP152 MYBPHL HPN OIP5 FBXO27 C1orf122 C1orf54 KRCC1 CDKL3 APC2 E2F2 SRRM4 LRRC32 KIF20A TNNT2 LRRC24 TMEM187 RABL2A VWCE AP3B2 GOLGA8O ZBTB42 ATAD2 COPZ2 NR1H3 PACS2 AURKA TMEM40 PRIMA1 MMAB SCG3 LOXL1 CBX7 DEPDC1B MXRA5 NGEF GRID2IP NIPSNAP3A C3 DEF6 ROBO3 FAM86B1 ALDH1L2 CDKL1 ARHGAP11A WT1 PCLAF RUMY3 SLC39A13 BEST1 TMIGD2 MYO1C LY75-CD302 ORAI2 SIAH3 STING1 PDE6B ZFP36 FTL ALOX5 FCGRT TTK AKR1A1 TMED7-TICAM2 TTC22 TSSK3 RRM2 CLEC18B GOLT1A ZNF704 CENPF LDB2 SHISA2 C12orf60 PCDH18 CSF1R VILL SYNJ2BP-COX16 AURKC PHLDB3 H1-2 EIF4EBP3 COLGALT2 MPG CCND1 RAD51AP1 APOBEC3G SSUH2 BNC1 NECAB3 PYCR1 SNTB1 BRI3 EVPL FNDC4 ANTXR2 KCTD13 MYH15 C17orf107 IGDCC4 NR1I3 SLC16A7 AP3S2 SERPINE1 LRRC34 UHRF1 CDH23 PIK3AP1 PARM1 C20orf204 CBARP FAM149A ADM2 ELAVL3 SLC6A5 ENDOV MAPK8IP2 ADAMTS13 RBP5 KCNH3 GRK4 HNMT TCL1B SLC18A2 KCNIP1 KDM7A GATM NCCRP1 SIAH2 ACVRL1 SLC46A3 CENPS LHX4 NXPH4 DDI2 CSTA KREMEN2 SERPINB6 MRC2 LY75 C11orf71 KIF18B NIPSNAP1 ISG15 PDK4 DHRS12 CKAP2L SLC37A2 HOXD13 SH2D2A FKBP14 HMX1 CAVIN3 SPDYE6 RFX5 CIP2A TRPM4 GRAMD2A ETV1 TLCD1 SOX11 TOR4A SLCO1B1 ILDR2 DEXI CIMIP5 C1orf216 CGB7 NETO1 ZNF610 TREX1 AURKB JHY PDGFRL TMEM134 OPRL1 HSD17B14 PRELID3A FAM162B RHOB CDKN2C JAKMIP2 CCNP DNHD1 TCIM PROX2 S100A14 DDIT3 PLXNA4 PHGDH PLCB2 CYS1 RASL10A FBXW9 EEF1AKMT3 SLC6A3 E2F7 GADD45G NELL2 FKBP5 NPIPB9 MVD FADS2 SMIM29 CD83 OPLAH SPOCK1 SELENOP EDNRA OVCH2 CALCB NCAPG MUC1 PALM MTSS1 OLFML1 ZNF135 FBXO17 ANKDD1A IZUMO4 KNDC1 ERCC6L DDR2 CDC42EP2 VAMP5 HSPA6 KCNE5 NCAPD2 SHCBP1 CYBB PPFIA3 OTUB2 AK7 PCDHB11 RNF212 CD99L2 NLRP9 ABCG1 ST6GALNAC3 VWA2 WNT4 FAM111B UNC5C RGPD6 TMEM255A EGR1 KIAA0408 TPX2 LZTS1 ACOT1 TSC22D3 FSBP AZIN2 CEP55 CENPU EMILIN3 D2HGDH SPACA9 KIAA0319 ACRV1 MLXIPL SPOCD1 TMEM8B RIPK3 DMRT1 GRIN2C CLIC6 HS1BP3 RAPGEF5 DHCR7 SACK1D CDH10 MCM10 CEACAM19 TCEA3 SLFN5 HAP1 SNCG ENG NEDD8-MDP1 SPC24 PDF SLC35F3 DNPH1 OSR1 DEPTOR VCAN NPIPB2 DPF3 SPAG5 NMNAT1 PCDH11Y CNTN4 SGSM1 MUC19 TMEM53 SUSD1 MAP2K6 ACADS IER3 TKTL1 ADAMTS10 ZNF695 PRTG ACSS2 VPS9D1 CYP26C1 EIF3CL TSPAN2 SETBP1 GALNT18 CLK3 PDE8B DDIT4 RSPO3 PGBD5 SLC2A6 MYBL1 RGPD5 LYRM9 SNAI1 LIMS2 KCNG1 LRRC37A H2AX CYP27A1 NPTX1 ZFYVE28 CXCL12 UNC5CL SMYD1 TMEM63C BST1 PEDS1-UBE2V1 LRRN4 SLC11A1 E2F8 FRRS1L NUSAP1 FADS1 INSIG1 CYP2E1 TRIM59 P4HA2 ZNF521 C5 FBXO2 PCOLCE CIT POLH PDE4C SLC34A3 TMEM150A TSPAN10 PKHD1 HOOK2 XKR7 SPR NTF4 TROAP CIB1 SPC25 CYP51A1 ZNF214 SLC22A17 TRADD STARD5 ZSWIM7 RIPOR1 ANKRD20A1 CUL7 ZSCAN1 KCNJ15 ABO ECT2 RAB37 EFEMP2 MGAM C7orf25 KCNJ6 TOX AADACL3 BBS1 ANKRD16 FAM114A1 PRKCG FNDC11 LTBP3 SCARF2 INPP5D CDCA2 DUSP6 HMGCL KIF18A GPR155 KIFC3 NT5M ACOT4 LRRTM4 GPR4 HAS2 DRC2 SERPINA10 SMKR1 PAMR1 RSPH10B NUTM2E CATSPERZ COQ8B SALL1 TMEM106A ABLIM2 ZNF34 PTRH1 GH2 FOXM1 PTCH2 TM7SF2 MAP1LC3A STAT6 RILPL2 CD86 BIVM GPRASP1 LAMTOR2 BOK SGO2 TMEM160 DRAXIN TBXT SLC6A9 MXD4 ZNF559-ZNF177 POU3F1 ARHGEF33 GCNA P3H4 HSPA12B SLC9A3 KIF23 GPX7 GLIPR1 ANLN GDA SCLT1 HOXC12 SMOX METRN KIF4A HDAC11 ANXA8L1 SLC16A5 SLC7A7 CCNB1 ADSS1 SAMD14 FBXL16 H4C14 CHAC1 ASNS LIX1L NRN1 SORL1 NANOGP8 SCN4A SPX NICOL1 VSTM5 MUC3A CDC25A SCD ATP2B2 TNXB SERPINB3 ARRDC4 PKDCC CRMP1 MAGEH1 MFSD12 SPMAP2 RAD51 CFAP58 CD101 SFTA2 ZNF580 EPHA10 MINAR1 TP53I13 C9orf85 RSPH9 DTL PAOX MSMO1 KIF24 CRAT IL17RB MINDY4 PNRC1 SLC35H1 FBXO48 PYURF TSPO C1QTNF12 PRDM13 RCN3 CITED4 NRTN BEAN1 SLC27A1 BRIP1 ESR2 HSD3B1 CDH5 TMEM35B VWA5A RASSF9 VAT1L TIPE3 VEGFA MSRB3 DTX1 TMPRSS9 MAS1 ZNF837 CCDC80 B3GAT3 UNC45B PTGIS SLC7A10 PPM1M GPR19 SLC16A4 WDR90 CCNE2 MTMR8 POPDC2 TLR5 PGAP4 KCTD14 ASB16 VLDLR NGF AKR1C1 ARSA OSGIN1 PRSS22 TENM2 CLSPN FBXL15 SH2D5 DUSP1 SPDYE2B PLP2 LMTK3 POPDC3 JUN ISG20 TMEM182 RPL3L GFUS SDHAF2 STC2 STAP2 TST HJURP HECW2 FBXO5 ZP3 MCTP2 ITIH4 ALOX15 NTF3 BCL2L11 C1RL NUDT22 ZNF425 TWIST2 HEBP1
Column: 41416_2020_891_MOESM2_ESM.xlsx-A_-_Gene_expression_FC1_5-Unnamed_0

Genes (1898): ELK1 DNAH9 LPXN SNX14 KIAA0825 RHOF FAM78A EXPH5 RAB24 THAP8 HSPA8 SPAST XBP1 KLLN NCOA7 AKAP3 MED16 STUM BBIP1 ZNF256 CD302 CACNA2D3 MICU3 FKBP9 RPS28 P2RX6 RRAS VWA5B2 TBX3 CASD1 MROH8 LMO7 AP4M1 ZSCAN1 CD19 MPLKIP CPEB2 VOPP1 VWF CACNA1D DNM1 SP8 ZNF391 STRC PTDSS1 RWDD2B CCDC181 C17orf107 LRP11 PYURF ARB2A NYNRIN CGNL1 LGALS1 AK3 GABRQ YIPF4 KDM6B RNF121 TANGO2 GTF2IRD2B PIGZ ZNF816-ZNF321P UMODL1 MCOLN2 REEP3 ANKDD1B SSX2IP CCDC102B MRS2 HS1BP3 ST20-MTHFS SNF8 RWDD1 PWP2 ZBED3 IPO4 RASSF5 DEUP1 PCDHGC3 TNFRSF10C TPI1 PIF1 ZBTB41 EPB41L4A SAXO5 TMEM35B ANKS6 PRRT1 NTNG2 RGS8 PRKG2 FAM89A EBP MAP1LC3A KRT18 NUDT19 VLDLR PLAUR SMYD3 ZNF43 CEACAM19 SOX4 POLR2G HSPG2 ELMOD2 FAM111B AGPAT1 RTCB PRR5L FNDC4 ASB16 TCEAL9 ABCA4 TMEM132C OCA2 POLR1H DENND6B WDR97 BHMT CES2 LRFN1 ANKRD36C BFSP1 PKM PPA1 CNNM1 PLP1 EML1 ALG10B FAM76B SHC2 CCN6 FGFBP3 CCT5 OSGIN1 PLK1 CLIC2 CIITA CYP2U1 TBX5 DNAJC4 DPCD PRKG1 HYAL2 GATD3 DCTD NMRK1 LYG1 TAS2R14 DNAJB14 FZD8 CDX2 FOS LRAT NKPD1 PROCR NIPAL2 IFT38 KLF3 TMEM192 RPS5 MFN2 BUD31 ETHE1 CDKN2D DYNLT2B PHF5A PSD DNMT3L ZNF800 BMI1 KIF1A NEURL4 RASL10B WASL BBS5 STRADB POLE2 ASIC3 PBLD MATN3 NIBAN1 COQ5 MDP1 SCRN2 CADM1 TNC RNF43 PAQR8 MT-ND6 KLHL11 ATAD2 H3C6 ARMC6 FBXO4 C14orf39 NPIPA1 PRX HAUS7 ZNF362 DACT1 PDZRN3 CCNF C11orf68 CDNF DYRK1B CLBA1 THSD7B ITFG2 MEAF6 CYP2D6 NPHP3 AMDHD1 SLC4A5 CCDC110 LRRK1 MIA2 GPR153 ABHD8 HSD17B10 HSD11B1L COL7A1 CLGN RNF141 ETFB RPS7 PLGRKT BOC CIMAP3 PRC1 SYNJ2BP-COX16 SIAE CENPVL3 CDPF1 FREM1 CD1C ITGA3 HGSNAT IGFBP5 KPNA2 NLGN1 KLHL24 SF3B5 SNCG RHCE CD81 RPL17-C18orf32 CPNE8 CMC1 TGFB1I1 SGK2 SLC5A12 KCTD18 CDK14 CRLF1 SRSF1 HHIP MEIS2 PRSS27 AGAP5 TKT ITPK1 HYPK PEPD BTLA DNAH1 AHCY SRR OR2H2 NBPF4 C1RL ZNF675 ITIH4 LIN7A SYNM POU3F1 NID1 TUBB3 NDUFB1 CBY3 MCM2 HPCAL4 CEP126 CASQ1 DDX11 RHD GDF1 DPP10 WAS MAOA GPHN BRD3 LRP4 LHPP CIAO2B PSENEN PCNP TEX13C VWA3B ADCY10 ADAMTS15 E2F8 DDIT3 CHST13 ZNF20 NTN4 SBSPON SMAD9 RILPL2 ARSG SMARCA2 TNNI3 BANK1 HLA-DPA1 HSBP1L1 TMED1 CKLF FBL LMTK3 SNRNP27 NEK11 LDHD ZNF30 SLC67A1 EIF4A1 NUTM2D FAM20A SUPT3H RAB34 VCP TXNRD3 METTL27 TMEM234 TSPAN10 IFT122 ITPR3 FRS3 ELOVL7 ALDOC FLNC TMEM39B CRHR2 RWDD4 MMP24 SRM MEF2C HSD3B7 ZDHHC21 THOC5 CLIP1 RIPK4 OR2B6 H1-4 NSL1 C1orf167 ANXA3 ZNG1F DLL3 TFAP2E NBPF26 BACE1 KLF15 TSC22D3 LOXL3 KLF6 MIXL1 PPP1R3D C6orf52 NOSIP DNAJC25-GNG10 PSME1 ARL17B ABCB10 SAP25 PCLAF RBM14 NEDD8-MDP1 SPIB SLC2A10 TRIQK MRPL27 TRAPPC5 SDCBP2 GALNT14 DNAJC6 GASK1B KCNJ4 RPS12 LTBP2 GSTT2 PINX1 GSTM1 VCAN TMIE ZCWPW1 ACRBP JAGN1 CAMK2A SULT1A4 PCYOX1L PPCS USHBP1 GFPT1 TSPOAP1 TCEAL1 KCNG1 OGFRL1 DNAAF11 KDM8 LMF1 KIF18B LONRF1 BNC2 NTS STN1 MAPK13 IFITM2 CCL26 MCMDC2 CORT ZNF709 EGR1 TMA7 HABP4 SLC6A9 CHID1 MAP7 WNT10B MYBL2 KREMEN2 ORAI3 ADM2 TCEA3 PRDM16 SLC35A3 DYNC1H1 PRMT7 CDT1 PPP1R15A LRRC37A H4C15 TP53BP1 SPDYE2 ERH ALDH1L1 CCDC71L P2RX5 POLR2H PPFIA3 DERL3 IGIP CYP26B1 SOX9 UNC5B LRRC39 FOXC1 DLGAP2 STARD5 PHB1 MAP3K4 GRAMD4 ZNF207 ASS1 HOXC13 NES NDUFS5 DRAM1 SESN3 MRO PIERCE2 SSX4B SLC27A2 PRUNE2 UBXN4 NFKB2 FAM86B1 NOL6 TGFA ZSWIM9 ZNF784 HSPA4L COA8 EIF3C ANO8 VPS26A CD2AP KCNK4 AFG1L APH1B TUBA1C LIAT1 LRRC4 DCAF12L2 OSTM1 FCER1G SELENOV PLEKHA2 TEX9 IKBIP DLGAP3 PRPF19 ARHGAP31 IFT81 RRP12 LNPEP MBOAT1 LARP7 CENPW MYZAP BTN3A2 CAND1 CDADC1 MAP3K10 VGF RPS18 HLA-DPB1 CLPB U2AF1 TESC CHMP4C BCL10 RWDD3 C3orf70 RPS25 ST3GAL3 SERF1A TRAM1L1 GINS2 ADAM19 PURA GPR176 CDC20 ETFRF1 TMEM170B EPS8L2 EED RSPH4A TMEM106B LRIG3 RTEL1 ZNF516 ADHFE1 SLAIN1 RAD17 MAGEA11 MOB1B DISP2 DCAF10 RAI1 MCM6 TRIM73 TUBGCP6 FRMD5 NRXN2 HMCN1 C5orf24 CTSO BCKDHA CAMKV DENND2A GTPBP2 STC2 SLC38A3 TCL1B PIP5K1B SNRNP25 CAPS2 NPIPB9 COL6A3 CLN8 REEP6 ZBED6 GTF2IRD2 KIF2C CFAP157 TMC6 PNRC1 PHF19 PPM1G PCMTD2 MT-ATP8 TRIM6-TRIM34 EFTUD2 FEN1 ACAN TMEM41B ATP12A MCM3 ASXL1 DENND10 LDHA LACC1 SH3BP1 KLC3 CHN2 FH LMBRD2 ZNF423 GPR179 FBLN2 VIPR2 GOLGA6A POLR1C PMAIP1 EFNA2 ITPRIPL1 ROBO3 AHSA1 FGFR3 NUPR1 TCAF1 BCL6B PLXNB1 RCAN2 SGK3 PSMB10 NUDT4 TGM2 TIMP4 KIF23 DPYSL4 KATNBL1 ANKRD37 UCN SLC6A8 KNDC1 KRTCAP3 LAPTM5 ZNF425 DPYSL5 NCBP1 NT5M FBXO16 HOOK1 HAND1 FZD10 NCKAP1L UBE2W SOCS3 SPATC1L GYPC GADD45G FAT3 MRPL34 WDPCP WDR17 ARHGAP27 TEX14 GINS3 C8orf44-SGK3 NDUFA9 GNAZ HYDIN MINDY3 ZNF688 SYF2 CLDN4 NME1-NME2 CNFN PRKCG IQCK H4C14 BORCS7 TSPAN2 ZBTB4 C4B MAMDC2 IDNK ZNF280A MPPED2 NKX1-2 COL2A1 LEPR PCNA BCO2 UNC93A RAN RNF32 PRIM1 SNRNP200 LYVE1 JDP2 SPRED3 LYRM9 CDC37 FRMD4A CEACAM20 PRKACA ZNF296 RNF182 HES4 SHMT2 SACK1D ATP5ME RAB32 USF1 USP3 NEBL RPL36A-HNRNPH2 TMC8 GPA33 CRIP1 FBXL16 CAB39L MTCH2 DYSF ELAC2 SPATA6 RSKR KCTD15 MYO15B BBLN GOLGA4 CD99L2 SLC5A6 RPLP1 PRRT4 TCEA2 KICS2 BOLA2B EIF4EBP1 PQBP1 XAB2 COL9A1 CCDC39 PLXNB2 DERA PCDHGB2 NPR3 POLR3GL PDCD6 NID2 BOLA2 BRSK1 POPDC1 DDI2 BEGAIN A2M NUP62CL GPNMB SPAG4 TUBB4B DDIT4 SYCP1 SYTL1 GPATCH4 ANKRD13B BEND6 ITGB4 XPO6 THNSL2 SMIM11 DPP7 BROX CEMP1 CEBPD ARFRP1 CCDC146 RDH10 SERINC4 RGS3 TCEAL8 LRFN3 DLL1 WDR4 BASP1 SHF ZNF185 IMPDH1 SPHK1 CLTRN GNGT1 DBP POLE TMEM223 POLR3H THUMPD2 PRB3 WIPF3 CD151 TNRC18 TRIB3 POLR3K RRM1 TEAD4 MSX1 MEF2B SEMA4A ARHGDIB PTAR1 CLEC18B CCDC40 AKNA KIFC1 UQCR10 LY75 FAM229A FAM149A BKGD TMEM81 GRAMD1C SOX2 TTC39B CFAP97 ZFP2 SEZ6L2 DDX39A HMCN2 TPGS1 TFAP2A MAT2A SRSF12 ALOX12 FAM89B PSMA7 SERPINB9 ASNS SLC16A8 AMT DRC9 NRN1 PCDHB3 SNX15 HNRNPH3 FEZ2 PCDH10 GSTA4 ARFIP1 ALDH6A1 COLGALT2 MZT1 KCNJ8 FLRT1 TREX1 UBE2L6 CD68 LXN ZMAT1 TAF9B CTAGE4 PDCD4 MNMIP1 PINLYP NXPH4 PYCARD RABEPK VASP MEIOC HAUS4 VCX TTN TADA3 MUC4 PPL C6orf141 LGI4 PARD6B PRMT5 ABCA3 FKBP7 CDK5R1 POC1B-GALNT4 SACK1E GABBR1 PANK4 SMTN HES3 COPS4 SNX10 CNKSR2 ATCAY HES6 CTPS1 EDC4 B4GALNT3 ZSWIM5 WDR6 H2BC18 TAS1R3 UPK3BL1 EPHA2 GALNT4 PSMD2 OGDH IKZF2 IFI30 SLC6A3 FZD2 H1-2 EYA2 ZNF625 RPL35 MCM7 CALHM2 PIGX HSPB6 LRRC8A TMEM258 CTH NPIPA2 FREM2 STMN2 SAMD5 HINT3 IRAG2 VEGFA CENPM FAM114A1 DNAAF5 MEGF10 ZNF143 IDH3B STK38L CBX7 CDC42EP1 AIP NEXMIF TRIM4 LTBP3 TMBIM4 DORIP1 FUS NUTM2G CCDC149 NR1H3 H2BC12 E2F2 TMEM51 CGREF1 SCARB1 TPM4 BHLHE40 FAT2 CEP120 NDUFB5 CLDN3 IRS2 FAM43B GRM2 CLIC4 HNMT HEY2 ATP5F1A CDRT4 KIF27 LRGUK KLF2 IGFBP3 TCEA1 TMEM88 GRAP MRPL55 HFM1 SLC34A2 C4orf36 BEST1 POMGNT2 SPMIP4 CBFA2T3 RNF152 SAC3D1 THAP5 NINJ2 GOLT1A AFF3 SLC43A3 CATSPERG PPM1H BCL2L2 SCARA3 RAB43 TMEM54 MAP3K14 ADGRB1 DHX15 ESCO1 KCNK12 NSUN7 ZBTB7B TMEM134 HSPE1-MOB4 QRICH2 FOXC2 CCDC169 TAX1BP3 HTT COX7B PLAGL1 RPA4 MPHOSPH10 SPSB3 RFLNB KLHL17 TLX3 ZNF449 EN1 NT5DC2 NDUFA13 KIAA1143 ST8SIA5 GPR50 LBP APC2 RHOB RASL10A TMTC3 PTP4A3 LOC102724594 LIN7C FOXP3 OSCP1 HCFC1 CALML6 SLITRK4 TXNDC5 PSPN DLC1 NLRP1 PLCE1 POLD1 RBBP8 ARG2 ZNF337 ANKHD1 INHBE ARMH1 CSGALNACT2 ICOSLG MRPL17 UGT8 MANSC1 RSPH10B2 C1QTNF6 EXOSC2 RFC2 PCLO CFAP70 NCKAP5L NUDT18 CENPS SQOR CENPO ACBD4 KDSR FOXI3 SMIM19 SNRPG SLC30A9 SOX7 LRRC27 HOXA7 EIF2B3 PRMT1 SNED1 NEURL1B NPAS1 TRNP1 GPR75-ASB3 ZNF730 NPIPA8 NPR1 POPDC3 ESRRG CX3CL1 RDH13 CDK18 LRRC75A SELENBP1 EPHA7 NSMCE1 CCNG2 MRPL33 UHRF1 SCNN1A TNFRSF25 HSD17B14 SYCE1 NUP160 CENPS-CORT PCK2 SPINK1 PCBP2 DNASE2 KRT8 MT1E TLCD1 SDHAF2 DUSP5 GPR162 CYP27B1 RASL11A TLDC2 PI4KA PPP1R1A PPIF TMEM38A PLCH2 RNF181 MPG PMEL CITED4 RAD51 KCNAB1 SPOCD1 ADAM15 SECTM1 GCNT4 TRAPPC6A MEX3B DLX4 THNSL1 TRIM8 ANKRD35 INTS7 DNAJB9 HAS3 PI4K2B HCN2 CREB3L3 GGACT FRRS1 SERPINI1 GFI1 TBL3 H3C15 NOTCH2 MYO5C YAF2 NSMCE3 UTP4 SAP30L TMEM87B PRDM13 ACOT7 ARID5A C8orf34 H2BC17 FHIT NCOR2 ATL1 CRIPT SLCO5A1 PCOLCE RAB40B CDKN1B OVOL2 FCGRT SPCS3 ECSCR NCAN FA2H ADARB2 NHERF2 ARSD SDF2L1 PTDSS2 PWWP2B PKDCC C15orf62 ACTR10 TIPIN ULBP1 CCDC122 PSMG4 SERINC2 ARL17A MAPT PM20D2 CLDN11 PSMB6 H4C8 GUCY2C ZNF862 MRPS24 CA12 EIF4A3 PCDHB13 POLR2L ADM PRR15 CCDC3 PCDHGA5 APBA1 CACNA1C RALGPS1 SP5 PDGFA RRM2 SDHA TRMT2A ZNF382 NTM SAMD10 CBARP DHRS12 IFITM3 TRIM3 PARP16 TRHDE SBK1 CCM2L TAF5 DCDC2 PAF1 BCL2L2-PABPN1 MCM5 SEPHS1 MT-ND4L GNG10 ABAT HCN3 KIF20A MRC2 OVGP1 CRACR2A IPO5 SOX18 MT-CO2 C16orf96 RCHY1 ANAPC15 DNAAF19 EPHA1 HIF3A NEDD8 OSGEP HOXB13 SEMA3C AKAP8L EIF2B5 PIGP DIPK2A CLIP3 MAP9 ATP8A1 SLC12A8 SH3BGRL2 NKX6-1 FTSJ3 TMEM106C ZNRF2 C20orf204 BCKDHB DEPP1 EPHX4 TTLL1 KIAA1549L SHROOM1 GSN ARL8A DCPS CRIP2 CDYL2 ATP6V1E2 SLC13A5 GNAO1 NECAB1 ATOSB SNX16 CHRFAM7A HOOK3 APOBEC3D CNTNAP3B GPAT2 PTPN20 ARHGAP28 MPC2 PRR22 BORCS8 ING3 VIM PTBP2 HPGD ARK2C PROB1 ZNF117 DNAI4 C1orf122 CEBPB SLC7A11 FAM162B CTRC CHRD B9D2 BORCS8-MEF2B RIBC2 MUC20 SEMA4F NEK6 ZNF497 LDLRAD2 ARHGAP9 JUND RPL3L EFNA4 CTTNBP2 KIAA0408 ZNF589 ODAD4 MACROD2 TMEM138 TP53I11 THSD7A PSAT1 ZNF184 CCDC18 FIGNL2 NRP2 SOHLH2 OC90 FNIP1 SIVA1 TRIOBP ALOX12B AOC3 NUDT12 CNR1 SLFN5 HDIP1 FGF2 MBD6 CLYBL SIRT5 MTHFD1 DACT3 KDR SIGMAR1 CHAC1 ZCCHC12 CUEDC1 ORC1 PARM1 SLX1A TMOD1 FASTKD4 PRR4 FASN RBP1 POP5 C2CD4D MYBBP1A SERPINE1 POLA2 LGALS9 CCND2 ANKRD39 APOBEC3F SPC24 ZDHHC22 POLE4 CYP4V2 ACYP2 ZC2HC1A TSR1 PDYN TPK1 COX20 FAH PSMC5 CCDC191 ADPRHL1 FRA10AC1 PRR36 CBR3 WDR13 CUEDC2 NPHS1 HRK FN3K YJEFN3 PTGIS ISY1-RAB43 PDE6D GTSF1 CDCA3 ZNF680 EFCAB6 H2AZ1 CARMIL3 GLIS2 POU3F2 TMEM116 GLUD2 PANX2 RGPD3 ZBTB10 TLCD4 MISO1 H2BC11 ST8SIA2 SSTR1 ATP8B1 SNRNP48 EIF6 TUBA1B HSCB MEDAG CELSR2 RASIP1 COMMD8 SDHAF4 CLN6 OCEL1 ZNF718 LY6E ANKMY1 SCN4A MDGA1 NEFL RACGAP1 KRCC1 GRIN2C TMCO6 RGL3 RSPH3 GATA5 LRRC7 CMTM1 ATP1A1 PFAS HPN STX1B MRPL36 SPC25 FAM217B APCDD1 DCTN1 THOP1 RPL27 CXCR4 PLPP1 NFATC4 TGIF2-RAB5IF PTPRK CLDN23 LRRC15 YPEL5 OVCA2 MAGEL2 LPAR5 GATA3 UGGT2 VCPKMT SYK BCDIN3D SMIM30 AMPH ZGLP1 CEP152 BAD TRIM28 CTNNB1 PSMC3IP CFAP418 SWT1 NUP188 DUSP28 ASL CSNK2A3 LRFN5 ID4 ZCRB1 RHBDD2 ADAMTS16 CCDC80 PPARGC1A ANAPC11 DNAAF10 GKAP1 HRG SAMD11 SLC16A10 ZNF696 SHTN1 MAGOH CHURC1-FNTB FRAT2 BET1 FLNB TAGLN2 AURKB PUF60 MIPOL1 APOBEC3G DHFR2 ATP2A1 MXRA8 ZNF273 CYS1 ZBBX SLC22A5 PIP5KL1 SOX1 WDR25 DAAM2 PEDS1-UBE2V1 PLAA ATP6V1G1 FBLN1 SLC41A2 ACY1 CHST6 SAMD4A NDUFS7 SPSB4 THBS1 ZNF471 SEC14L2 RIMBP3C CBX4 FRMPD1 CTSZ RPS10-NUDT3 PLXND1 PCDH12 CORO7-PAM16 ADORA2A DDIT4L H3C14 TRIML2 RILP ERGIC3 RNF170 CFAP300 ADORA1 POLR1E PRRG2 DHCR7 ITPRIPL2 CLDN15 ZNF316 ALYREF FAM120C RBL2 DPY19L4 NPIPB3 ARMCX6 THEM6 LRRC37A3 NKAP CD72 TLCD3A TMEM9B AOC2 CCNB1 ATAD3A BBC3 NEDD4 SEC31B ICA1 FGF11 PRKDC STAC EPM2A SESN2 WNT8A ATG101 HK1 ZNF586 ADAMTSL3 FBXW8 LDLR ARTN STMP1 HCK HOXB7 ANKRD12 RHBDL1 PLA2G3 MRPL53 GPR75 TMEM221 LRRC24 TTLL13 OVCH2 PRPF8 PLIN2 GRIA1 RAB37 FAM86B2 BSN DNAJB7 IGSF10 EOMES HMX1 SYT17 TSACC LRIF1 MAMDC4 SNX32 TRMT61A NAP1L3 ZNF429 GJA5 SEMA6B EXD3 IL12RB2 RIN2 PDLIM2 FGL1 LIMK2 HDAC4 MZF1 EPHB3 VPS13C MED27 PABPC1L2A DCST2 MINDY2 SCHIP1 PRIMA1 NDUFB10 PCDHB9 ACP3 SLC1A4 PEG10 USP39 WWC3 C4orf51 SRPK3 FBXL2 TIGD7 CCDC186 DAB1 ZMYND12 DCAF1 AMOTL2 PIK3AP1 NME1 GUSB TMEM171 IPCEF1 ERBIN NANOS1 LMAN2 TRAP1 PSPH CKB THBS2 S1PR5 STK32A WNT5A SASS6 MR1 GDF15 SF3B3 TNFSF12 CSPG4 EIF3CL NOXA1 D2HGDH PPARA C3orf62 ANXA1 CCDC88B FBXL14 MCEE RGPD5 TCTA RPS21 CYB5D2 LIME1 SMIM10L2A TNXB PGA5 COMMD2 POLR3E BST1 ABCG2 NRIP2 HLA-B SH3GL3 ADAMTSL4 ZNRD2 DHRS2 ITPRID1 CLCF1 EHHADH PRXL2A NPW TNFSF4 TK1 SERPINA5 H6PD LASP1NB IER3IP1 CAMK1 SKIC8 CLMB TENM3 CCPG1 NIPSNAP3A KLKB1 PKNOX2 RASA4 LMNTD2 LAMA1 PDZD4 IRAG1 DYNC2LI1 PKP2 TST ACSBG1 MARCKS DHX9 RELT ANKRD31 RBKS ERMAP DONSON LYRM1 C11orf98 SORL1 GAPDHS STARD9 POU2F2 ERICH2 EEA1 CLNS1A BBOF1 SARM1 ABHD17C MAP6 EFNA3 SMUG1 PAPPA2 EVX1 MT1X GLYCTK KLHL4 RSL24D1 SNRPF CDKL3 GPR141 DCAF15 LACTB2 CBY1 CRYL1 EBF4 DMRT2 NR5A1 C18orf32 MACROD1 BAG1 PCSK1N DDX46 REG1A ACTN4 ABCB6 FBRS GNG11 IQGAP3 ZNF853 SLC27A5 PLAAT4 PDE1B VWA7 SH3KBP1 BEX1 CLSTN2 TXNIP NARF CACNG7 RTN2 GALNT18 SOX21 TMEM191C MMP24OS LAMP5 SMIM14 SLFNL1 CD37 ASAH2B RPL24 WDR62 ADAMTS20 NRXN3 CKMT1B WIPF1 PEG3 RPS6KA2 OPRL1 VAMP4 MEIS3 LARGE1 SCUBE2 ENOX1 POLR2A TIMM10 MIB2 PRRT3 UBAP1L NPTX2 TP53INP1 BTN3A3 MYRIP CST1 ZNF554 ERO1B TMEM45A LILRB3 ITM2A SRSF9 CHRNB4 GAPDH SLC19A1 E2F1 RUVBL2 NPIPB2 RACK1 DNPEP LZTFL1 ADAP2 PIGO PHEX INVS KRABD2 ATP1A3 ISLR SKIL SLC38A5 HERC3 SCRN3 DIPK1A BIVM TSPEAR UAP1L1 IDH3G CDH8 GPR39 WDR77 FIBCD1 DENND1C GLIPR1L1 TNNC2 SOD1 CARF MTMR8 BAIAP2L2 TLCD2 CTBS CREB3L1 ALDH1L2 ADSL TTC14 TUSC1 H4C9 HILPDA ZNF354B HCFC2 TBCD SNURF EVI5L FOXD3 MCM4 HNRNPM WDR76 TRPM7 TBC1D9 SCX RASEF PLA2G7 ATOSA C1orf216 ESPL1 SLC9A5 METTL1 JPH1 ARHGAP4 SNX4 TMEM98 ROM1 TYMS RASA4B MXD4 ZNF624 CFAP263 TMEM158 PCCB LIMS3 CDC45 OCLN HNRNPD DNAH10 CHIC1 LNPK LRRC23 GPM6A DTD2 EPAS1 CPEB1 ZNF546 PSMC3 CEP112 PSMD4 PGAP4 H2BC26
Column: 41416_2020_891_MOESM2_ESM.xlsx-A_-_Gene_expression_FC1_5-Unnamed_8

Paper: PMC7403155 (part 1 of 2)
